Paper: PMC12756552
Source: Rummagene, which extracts columns of genes from supplementary tables. Genes are given as human symbols even where the study used another organism, and not in the table's order.

Column: mmc1.docx-0-Primer_name
Genes (7): HSPA8 GAPDH SNX10 LDHA PKM DEPDC5 MYC
